Source: Rummagene, which extracts columns of genes from supplementary tables. Genes are given as human symbols even where the study used another organism, and not in the table's order.

Genes (9): ANO4, DNTT, TENM4, GCM1, SULF2, TSPAN2, SP110, DOCK8, MARCO
Column: v1.xml-Table_2-Nearest_Gene

Paper: PMC5108681
